Source: Rummagene, which extracts columns of genes from supplementary tables. Genes are given as human symbols even where the study used another organism, and not in the table's order.

Genes (23): CD24, CD44, CDH1, CDX1, CDX2, CEACAM1, CLDN4, CLDN7, CLDN9, CRB3, DSC2, ELF3, EPHB3, ESRP1, ESRP2, ETS2, FOXA2, FOXD2, IHH, ISX, ITGB4, JUP, KAZALD1
Column: pgen.1007109.s021.docx-0-Epithelial_genes
Caption: changes related to EMT in FOXA1KOA2A3lo/neg clones we focused on 45 and 54 genes (**S5 Table**)  List of EMT-associated epithelial and mesenchymal genes.(DOCX)  Click here for additional data file

Genes (22): KRT18, KRT19, KRT8, LCN2, LYPD5, MAL2, MECOM, MET, MLEC, MMP15, MST1R, PKP3, PRSS8, RSL1D1, S100P, SDC1, SFN, SHH, SOX9, SPINT1, TMPRSS4, TNS4
Column: pgen.1007109.s021.docx-0-Epithelial_genes_1
Caption: changes related to EMT in FOXA1KOA2A3lo/neg clones we focused on 45 and 54 genes (**S5 Table**)  List of EMT-associated epithelial and mesenchymal genes.(DOCX)  Click here for additional data file

Genes (27): ACVR1, ARMCX1, ASPN, AXL, CCN2, CDH2, CDON, DZIP1, ECM2, EPHA3, ETV5, FBLN1, FBLN5, FGF1, FGFR1, FLRT2, FN1, FOXC1, FOXC2, GLI2, GLI3, GLIS2, HTRA1, LAMB2, MAP3K3, MEOX2, MGP
Column: pgen.1007109.s021.docx-0-Mesenchymal_genes
Caption: changes related to EMT in FOXA1KOA2A3lo/neg clones we focused on 45 and 54 genes (**S5 Table**)  List of EMT-associated epithelial and mesenchymal genes.(DOCX)  Click here for additional data file

Genes (27): CCN4, MMRN2, MRAS, MSN, NFIC, RECK, RNF11, SFRP1, SH2D3C, SLC39A6, SMAD1, SMAD3, SNAI2, SPARC, SRPX, STX2, TAGLN, TCF4, TGFB1I1, TGFBR1, TIAM1, TWIST1, TWIST2, VEGFB, VIM, WASF3, ZFPM2
Column: pgen.1007109.s021.docx-0-Mesenchymal_genes_1
Caption: changes related to EMT in FOXA1KOA2A3lo/neg clones we focused on 45 and 54 genes (**S5 Table**)  List of EMT-associated epithelial and mesenchymal genes.(DOCX)  Click here for additional data file

Paper: PMC5714381
